Source: Rummagene, which extracts columns of genes from supplementary tables. Genes are given as human symbols even where the study used another organism, and not in the table's order.

Genes (8): F9, F7, F5, F2, F10, ATP5PF, F3, F8
Column: 13346_2024_Article_1522.nxml-Table_2-Formula

Paper: PMC11525274
